Gene lists read by software from the paper's tables and supplementary files (Rummagene). Names were converted to human gene symbols, whatever the organism studied; row order is not kept.

Genes (101): POLD4, F2R, TP73, POLR3D, WNT4, NT5E, MYC, FZD5, SLC27A2, MAPK10, RASA2, XDH, FYB1, BMP6, BTC, PGM2, PARD6G, LPAR2, RAG1, PDGFD, GDA, ACSL3, PRKD2, CASP9, PAK1, RASSF5, FGFR3, THBS1, CCND2, STK3, TCF7L1, RPS6KA1, SGK3, PPP2R5A, ENTPD4, DOCK4, ADORA2B, ADCY6, GLUD2, CHEK2, AMOT, PDE4C, CYB5R2, CA2, DLG1, NPR1, CALML5, ERCC6, TGFA, CBLC, POLR1B, PPAT, SGK1, MAP2K3, NGFR, SOD2, RAPGEF3, CDC26, E2F5, RASSF6, WNT10A, CAMK2D, MAPK13, BIVM, PLK3, PIK3CB, SFN, ID1, PDE1C, ENTPD2, POLR1H, SH2D2A, CDKN1A, RASGRP2, ADCY7, RAC2, AFDN, SCD, KDR, RAPGEF5, TNFSF10, RASGRF1, TNF, ITGB2, FGF5, PLD2, PTGS2, AGAP2, PAK3, GAB2, RAP1GAP, PTK2, WNT7A, FOXO4, PLA2G4E, CAMK2B, CRB1, MAPKAPK3, ACOX2, BCL2L1, FGFR2
Column: 41598_2017_19010_MOESM14_ESM.xlsx-LN2_vs_LN3-Unnamed_107
Caption: of each CoGE related to each 8 + 2 hallmarks. See also Supplementary Tables **7A**  Supplementary table 7A

Genes (169): FOXO4, CDH3, RAPGEF3, PLD2, SPRY2, CISH, ITGB4, NTNG1, LYN, IL11, CLDN4, COX6B2, STEAP1, CD86, LNPEP, WNT4, THBS1, CCND2, NCAM2, IL15RA, PRKCQ, DYNLL2, MKNK2, CNTN1, ADCY7, SOCS2, ITGA2, CAMK2D, GRK3, PRKCD, ITGA3, VWF, NKD2, MT1E, ADRB2, SGK1, SOCS7, CDH5, NFASC, GRK2, MT1H, STAT2, FAS, SH2D2A, TCF7L1, SPRY1, F11R, HLA-C, DYNC1I1, MAP2K3, IL20RA, COX10, NRCAM, RASGRF1, SPRED3, UGT1A6, DTX3L, FGFR2, NGFR, VAV1, PIK3CB, WNT7A, ADCY6, FGF5, RAPGEF5, RASGRP2, GAB2, ACE2, ADORA2B, GRK5, CACNB1, HES1, PTPN6, MFNG, CLDN16, LAMA3, NOTCH3, RAC2, CX3CL1, BCL2L1, HMOX2, NR3C2, LAMB3, MYL2, PTK2B, CAMK2B, PPOX, IFNGR2, FGFR3, HLA-DQB1, ITGA10, NECTIN1, DTX2, BIRC3, PTK2, IL4R, PDCD1LG2, TNXB, MAPK13, CREB5, ITGA1, ATP6V0D2, HSD11B2, NTNG2, ICAM1, SLC46A1, MMP9, CXCL8, COL4A4, WNT10A, STAT4, TF, MAPK10, STEAP2, CD274, PPP2R5A, ITCH, PAK1, ITGB6, LAMA5, CACNA2D2, ITGA6, FZD5, CDKN1A, JAK2, NCF1, JAG1, CFLAR, SFN, CASP9, AGRN, KCNJ2, PAK3, RASSF5, IL20RB, NOTCH1, PVR, MMAB, PLA2G4E, PTGS2, LAMB1, RASA2, LAMC2, PDGFD, VANGL2, HLA-DOB, KDR, CXCL16, MYC, COL4A1, CALML5, EDN1, TNF, JAK3, ITGA7, ATP6V1F, CTNNBIP1, ITGA9, PTGIR, SDC1, SOCS3, ITGB2, NHERF2, ESR1, PTPRF, AFDN, MAPKAPK3, NPR1, CBLC
Column: 41598_2017_19010_MOESM14_ESM.xlsx-LN2_vs_LN3-Unnamed_109
Caption: of each CoGE related to each 8 + 2 hallmarks. See also Supplementary Tables **7A**  Supplementary table 7A

Genes (340): MYC, CYP4X1, SSH3, ADCY7, ARFGAP3, CAPN1, ACOX2, ENTPD4, PIGV, PLXNB1, ADCY6, PIWIL4, LIMK2, ITPKC, ITCH, UBA7, EPHB4, IL11, SLC1A5, F2R, PLPP2, MAPK13, CDKN1A, NKD2, IL1RAP, F12, TOB1, CAMK2D, CHMP4C, DLG1, MPHOSPH6, HAP1, HLA-DQB1, PTK2B, ABLIM2, CD274, PTK2, CHRM3, IL20RA, AFDN, SERPINF2, EPB41, PTGIR, CNGA1, EDEM3, LPAR2, PLAUR, RPS6KA1, GLRA2, PAK3, KCNQ4, MEFV, TNFSF15, CD46, FGFR2, DYNC1I1, CCND2, PIK3CB, VWF, PLAT, IFIH1, CD86, ACER2, FZD5, ITGA2, ITGA9, RASSF5, OR52E2, CXCL8, ATP6V0D2, CNGA4, PLXNA1, PDCD1LG2, CEPT1, ITGB2, CTSH, EHD3, F2RL1, MYL2, JAG1, ACVR2B, CISH, SPRY2, SEMA3A, KLHL13, ITGA6, PLA2G4E, MGAT4A, ATP6V1F, SOCS3, ADRB2, NCAM2, NLRP3, CYFIP2, CXCL16, LAMB1, FUT2, PRKCD, ARAP2, CAMK2B, KCNJ2, SDC1, PYCARD, TICAM1, ETV7, NOTCH1, PTPRF, P2RX7, DYNLL2, PTGS2, MKNK2, FAS, ST6GALNAC1, TJP3, EIF4A2, NECTIN1, FUT3, COL4A1, RPL27A, CNTN1, THBD, TF, F3, ICAM1, PTAFR, PRKG2, GAB2, CBLC, A4GALT, RASGRP2, CD247, VIPR1, PLCL1, ITPKB, SH2D2A, PLD2, CTNNBIP1, ADORA2B, PSMB9, CDH5, ERN1, GALNTL6, NCF4, IL15RA, GRIK2, B3GALT4, PSMB8, JAK3, HLA-C, AGAP2, SSH1, NFASC, ALG10B, NPC1, RNF125, AQP1, MAP2K3, CLDN16, B3GNT3, CA2, LTB, CLDN4, NRCAM, ITGB6, POLR1B, NEU3, BIRC3, ACACA, COL9A3, ME2, NTNG2, PRPF40B, LAMA5, EDA2R, FBXO2, SEMA7A, SMURF2, NFKBIE, CALML5, NGFR, CDC26, GALNT12, CYP2J2, SOCS2, MFNG, ACVR1C, GRK5, TNF, PRKCQ, ZNF274, IL18, GNA15, IL20RB, AP3S2, SEMA3F, PDCD4, EPN2, SPRY1, PVR, KCNN4, CLCA2, ESR1, FGFR3, CHRNB1, LAMB3, PAK1, RAPGEF3, ACVR1B, HTR1D, IFNGR2, CRB3, ITGB4, CREB5, LPCAT4, PDE1C, CX3CL1, PDGFD, FST, LPAR6, WNT7A, EPHB3, TCF7L1, SLC27A2, FLT3LG, NCF1, PARD6G, ST6GALNAC5, SRGAP3, BMP6, IRF5, APP, GRK2, STAT2, TP73, ID1, EPHA1, PIP5KL1, NTF4, EFNB1, PIP4K2C, SPRED3, POLR3D, HAGH, ITGA10, JAK2, HSPA1A, ITGA3, RHOD, CDH3, COL17A1, FGF5, CD14, SLC3A2, SOCS7, RAC2, KDR, VANGL2, STAT4, KCNQ5, RIGI, YARS1, NECTIN4, ST3GAL5, ACSL3, CFH, S1PR5, LYN, ABCA2, HLA-DOB, YOD1, LAMC2, OR51B5, CFLAR, MAPKAPK3, POLR1H, COL13A1, TNXB, F11R, CERS4, GIPR, B4GALT3, FBXO6, RASGRF1, TNFRSF21, ACE2, GALNT3, ACSS2, NOTCH3, TLR1, AP1M2, P2RY6, GRK3, PTPN6, GCNT3, MAPK10, GLUD2, BCL2L1, ACER3, NFKB2, TNFSF10, WNT10A, C2orf15, CARS1, WNT4, THBS1, VAV1, MOGS, CASP9, SCD, ITGA7, E2F5, SLC6A11, AGRN, LDLRAP1, PPP2R5A, NPR1, INHBE, NTNG1, FUT1, TNFSF14, HSPA4L, COL4A4, CASP1, GALNT14, EDN1, IL4R, PTGS1, MMP9, VAMP8, SH3KBP1, SEMA6B, SEC23B, LAMA3, ARHGEF4, LCK, SEMA4A, ITGA1, TLR2, ST6GAL1, TRPV4
Column: 41598_2017_19010_MOESM14_ESM.xlsx-LN2_vs_LN3-Unnamed_111
Caption: of each CoGE related to each 8 + 2 hallmarks. See also Supplementary Tables **7A**  Supplementary table 7A

Genes (292): LTA4H, NDUFA7, DHRS3, BTC, CTSH, AQP1, INPP5J, DUSP7, PSMB9, KYAT3, KDR, B3GALT4, NOTCH1, POLD4, B4GALT3, DGAT1, ACSS2, MAPK13, NT5E, GALNT14, P2RX7, AGPAT2, MBOAT2, NAPRT, COL4A1, LPAR6, POLR1B, GAST, RPS6KA1, CAMK2B, TP73, ACOX2, MFNG, MGAT4A, ACER2, PYCR1, GSTO2, WNT4, VWF, CYP26B1, TNXB, ADORA2B, DGKA, PNPO, SOCS2, NEU3, CAMK2D, ITGA2, ITGA1, PTK2B, COX6B2, COL4A4, NPC1, EDN1, PCLO, RAB3D, CHST1, RAB27B, LTC4S, LPAR2, ST6GALNAC1, TAOK3, XDH, PIK3CB, GATM, PDGFD, RASGRP2, A4GALT, SLC5A5, PSAT1, HEMK1, AHCYL2, CERS4, ST6GALNAC5, SOD2, SLC1A5, AFDN, CKMT1A, PTK2, CYP1A1, AMT, IFNGR2, LAMC2, GDA, ACE2, ITGA9, COX10, LIPE, TLR2, MAPKAPK3, LAMB3, DUSP8, SLC27A2, ITGA3, ACACA, ESR1, RETSAT, GCNT3, ELOVL7, ITGA10, ADRB2, CDKN1A, SOCS3, CYP27B1, ATP6V0D2, SLC4A5, CA2, FAS, RASGRF1, HSPA1A, ADIPOR1, CHRM3, OCRL, VAV1, FDPS, PLA2G4E, ACER3, CASP9, NAGS, CEPT1, GGT6, RPL27A, WNT7A, RAC2, COL17A1, CYP2J2, WNT10A, PRKG2, MAP2K3, MTHFD2, ALDH3B2, MOGS, CHEK2, FZD5, NTF4, SLC12A7, NPR1, TMLHE, PAK3, INPP4A, CLCA2, THBS1, ADCY6, SCD, SFN, PTPRF, ACSL3, SLC19A2, PERP, PIP4K2C, B3GNT3, PPAT, ENTPD2, UGT1A6, ATP6V1F, PDSS2, ITGA6, SULT2B1, QPRT, IL4R, GPD2, GAB2, ITPKB, SREBF1, MMP9, PAK1, SLC3A2, PTGS1, DGKH, PDE4C, GALNT3, TNF, PNPLA3, HMOX2, PLPP2, PEX1, GNA15, ABCA2, RAPGEF5, NR4A1, LPCAT4, PGM2, AASS, STK3, PLD2, RASA2, MCEE, BCL2L1, ENTPD4, JAK2, VAMP8, LIPG, MKNK2, MMAB, AP3S2, DGKQ, JAK3, PHGDH, FOXO4, ITGB6, MGST2, C2orf15, GLUD2, HAGH, PSMB8, AANAT, ITGA7, ST3GAL5, TGFA, SLC46A1, CD82, ALDH1A3, FLOT2, LAMA5, ADCY7, GOT1, PPP1R3D, NFKB2, PCCA, ITGB4, ST6GAL1, LAMA3, PMAIP1, MAPK10, CSGALNACT1, KCNN4, CNGA1, DUSP16, GALNTL6, AP1M2, TAF12, TF, CD14, AKR1A1, RASSF5, POLG2, SESN2, LAMB1, CALML5, CCND2, MYC, DUSP6, MVD, PDE1C, PRDX5, POLR3D, BCAT2, PIP5KL1, COL9A3, FGF5, ELOVL4, ME2, FUT2, KCNJ2, AOX1, MCL1, PPOX, LYN, FGFR2, ALG10B, HSD11B2, CACNB1, PTGS2, PANK3, PRKCD, FGFR3, FUT3, EPHX2, DUOXA2, PPP2R5A, CBLC, CACNA2D2, TCF7L1, SGK1, NOTCH3, CYB5R2, POLR1H, GALNT12, ALDH3A1, SGK3, FUT1, ITPKC, F2R, ELK4, COL13A1, DBT, CREB5, PIGV, LYPLA2, PTAFR, NGFR, ETHE1
Column: 41598_2017_19010_MOESM14_ESM.xlsx-LN2_vs_LN3-Unnamed_113
Caption: of each CoGE related to each 8 + 2 hallmarks. See also Supplementary Tables **7A**  Supplementary table 7A

Genes (219): AFDN, MSR1, FGFR3, DGKQ, MICA, SDC1, KDR, IL1RAP, SH3KBP1, ITGA7, MMP9, PTGIR, SPRY2, IL18, PRKCD, PLAUR, EDN1, CASP9, CRB1, THBS1, ACVR2B, ITGB6, FZD5, STAT2, DGKH, DGKA, PTK2, INHBE, ACSL3, SERPINF2, CAPN1, BIRC3, CALML5, TNXB, ATP6V0D2, SMURF2, TNFSF14, TLR2, AMOT, PIK3CB, ITGA3, MAPK10, RPL27A, IFIH1, HSPA1A, ADCY6, MAP2K3, PTGS1, FLT3LG, CLDN16, IRF5, PDCD1LG2, CISH, CD86, PLAT, LAMA5, ID1, ADCY7, WNT4, SPRED3, PIP4K2C, ITGA9, ATP6V1F, ITGA6, ESR1, POLR3D, VAV1, NRCAM, ADRB2, PTPN6, MYL2, PLD2, IL20RA, STAT4, JAK3, SPRY1, DLG1, LDLRAP1, WNT10A, CD274, ARFGAP3, F11R, TNFSF15, NECTIN1, PAK3, COL4A1, LAMA3, DYNC1I1, CASP1, LCK, ITPKC, NCAM2, GRK3, CD9, JAG1, PRKG2, NLRP3, TNFSF10, PTPRF, RAPGEF3, ITCH, HLA-C, CDC26, CCND2, BCL2L1, TAP1, RIGI, PTGS2, CGAS, TP73, UBA7, DAPP1, CNTN1, SOCS3, IFNGR2, ACVR1B, GRK5, LAMB1, F2R, ULBP2, ITGA2, TNFRSF21, RASGRP2, LTB, KLHL13, CFH, PLA2G4E, NFASC, AIM2, PLPP2, CXCL16, CBLC, MICB, NOTCH3, ITGB4, HLA-DOB, TREM2, NTNG1, CD247, CHMP4C, JAK2, NTNG2, IL20RB, ADIPOR1, RAC2, CLDN4, AGAP2, ITPKB, MEFV, RASSF6, ITGA1, THBD, CREB5, ICAM1, TNF, WNT7A, EPN2, PIP5KL1, IL15RA, F3, CDH5, SOCS2, VWF, ITGB2, PYCARD, HLA-DQB1, GAB2, STK3, LYN, TCF7L1, PTK2B, LIMK2, CD46, FAS, INPP4A, C2orf15, COL4A4, MAPK13, RASSF5, RAET1E, BMP6, VAMP8, CORO1A, GRK2, INPP5J, SOCS7, NFKB2, FBXO2, NFKBIE, RNF125, F12, CD14, NCF4, FGFR2, PAK1, ITGA10, OCRL, IL4R, ARAP2, AGRN, NGFR, LAMB3, NOTCH1, CXCL8, CX3CL1, PARD6G, EDA2R, LAMC2, PVR, TICAM1, CFLAR, EHD3, CDH3, PRKCQ, NCF1, IL11, TLR1, CIITA, MYC
Column: 41598_2017_19010_MOESM14_ESM.xlsx-LN2_vs_LN3-Unnamed_115
Caption: of each CoGE related to each 8 + 2 hallmarks. See also Supplementary Tables **7A**  Supplementary table 7A

Genes (88): SLC45A3, HMGA2, TGFA, ETV5, UGT1A6, NGFR, FSCN1, CD14, JAK3, CREB5, ST14, ALDH3B2, HLA-C, KYAT3, PDGFD, TNXB, TCF7L1, CDKN1A, MGST2, BIRC3, TP63, CCND2, ITGA6, FLI1, CALML5, JUP, LAMB1, RASA2, RAC2, ELK4, PAK1, FGFR2, PMAIP1, PDCD4, MMP9, LAMA5, GSTO2, SPINT1, COL4A4, CXCL8, SULT1A2, FGF5, ETV4, PTK2, ITGA3, LAMB3, NOTCH1, NFKB2, ALDH1A3, ALDH3A1, NOTCH3, WNT4, THBS1, DLG1, LYN, CASP9, CYP1A1, LAMC2, DUSP6, ETV7, WNT7A, MCL1, SP100, ITGA2, FZD5, PAK3, POLB, GAB2, SPRY2, CD86, PLAT, MAPK10, PIK3CB, RASSF5, BCL2L1, CAMK2B, CBLC, ATP6V0D2, FAS, FLT3LG, WNT10A, MYC, CAMK2D, LAMA3, FGFR3, COL4A1, PTGS2, LMO2
Column: 41598_2017_19010_MOESM14_ESM.xlsx-LN2_vs_LN3-Unnamed_117
Caption: of each CoGE related to each 8 + 2 hallmarks. See also Supplementary Tables **7A**  Supplementary table 7A

Genes (176): ADCY7, CIITA, TLR1, PDE1C, CDC26, CYP27B1, ATF3, DLG1, ITGB4, OAS3, PTPN6, DNAH3, NOTCH1, GRK3, MYC, ITGA3, APP, NFKBIE, JUP, PRKCQ, GPR37, UBA7, NFKB2, FZD5, ITGA6, LTB, IL4R, NCAM2, BHLHA15, OAS1, SERPINB9, TNFSF10, COL4A4, CHEK2, ITCH, PRKG2, CD86, TCF7L1, STAT2, TP73, SERPINB1, ATP6V1F, NCF4, MED8, COX6B2, TLR2, SP100, ITGA2, PDE4C, F11R, SNCA, ARHGEF2, CFLAR, LYN, PTK2, TNFSF14, SRPK1, SOCS3, POLR3D, TNF, F2RL1, CLDN16, JAK2, CORO1A, CD46, CXCL8, LAMB3, RPS6KA1, MMP9, ATP6V0D2, IFIH1, SOD2, PRNP, WNT7A, ITGA7, PTAFR, CAPN1, CFH, SOCS2, ELK4, NECTIN1, HLA-DQB1, MYL2, ITGA1, LAMC2, RAC2, SERPINB4, CASP1, SERPINB3, MAPK13, ITGA9, CREB5, IL18, LAMA3, CBLC, MAP2K3, STAT4, HLA-DOB, CALML5, PRKCD, NLRP3, BIRC3, PIK3CB, ITGB6, IFNGR2, DSG2, SDC1, HSPA1A, FOXA3, ITGB2, PLA2G4E, CACNB1, CAMK2B, FDPS, KLC3, IL15RA, CLDN4, PER3, SERPINB2, HLA-C, LAMA5, RMI2, PYCARD, CAMK2D, IL11, CD14, PTK2B, TAP1, PTGS2, TICAM1, TP53INP1, ICAM1, APOL1, ITGA10, SREBF1, NCF1, PTPRZ1, PAK1, RAPGEF3, POLD4, WNT10A, CD247, THBS1, ADORA2B, PLK3, LAMB1, POLB, BCL2L1, GRK2, TRIM21, JAK3, ERN1, GRK5, FOXA2, MAPK10, DYNC1I1, HTRA2, SERPINB13, RAG1, RIGI, ADIPOR1, GNA15, CACNA2D2, CDKN1A, ZFP36, NDUFA7, HAP1, COL4A1, WNT4, FAS, ADCY6, CCND2, LCK, HES1, CASP9, EGR1
Column: 41598_2017_19010_MOESM14_ESM.xlsx-LN2_vs_LN3-Unnamed_119
Caption: of each CoGE related to each 8 + 2 hallmarks. See also Supplementary Tables **7A**  Supplementary table 7A

Genes (329): RIN1, HDAC3, CDC7, AP2S1, RAB23, HMOX1, GNG11, ANAPC5, TGFB2, CDKN2D, CDC20, SMAD9, CACNA2D3, YWHAQ, GNA12, FBXO5, STIM1, CCL5, DDB2, IL6, PPP2CA, ACACB, MRAS, RASSF1, ID2, CDC16, GDF5, CYP2E1, TFDP1, CPT1C, GABRA2, ACTG1, CDK4, FZD2, GTF2H3, EFNA1, CSF1, TRAF1, TEC, WNT5B, LAMA2, ATF2, SLC25A5, PIK3CD, GABARAP, GRIN2D, PPP3CC, NFKBIB, IRS1, TBL1XR1, HDAC1, E2F1, CDKN2B, ARAF, ITGB1, PAK2, WNT11, VCAM1, VEGFB, MAD2L1, RYR1, FOXO6, AXIN2, NOD2, PLA2G4C, TEAD2, PRKD3, THRA, NR1H3, ANAPC11, CXCL1, CPEB1, BUB1B, PTCH1, PIM1, HSP90B1, SCP2, INSR, AFP, ENO2, CAT, RALA, VDAC1, RHOA, ATP6V0E2, NAPEPLD, COL5A2, KL, BID, FGF2, ATP1B3, CACNA1C, TNFSF13B, EEF2, RAF1, TBC1D1, PFN1, ULK1, MMP2, TSC1, RRAGB, FKBP5, GLI2, ACVR1, MAPK8, ANGPT1, CDC45, TGFB1, PRKG1, MAPK11, FLNC, NGF, TAF6, ZBTB17, ATP6V1C1, MED24, PKN3, SGK3, TFDP2, SCARB1, PRKAB1, STEAP3, CYP27A1, GTSE1, CAMKK1, SMAD6, GNAI2, LPAR1, PTGFR, AKT2, PHKG2, GTF2F2, TNFRSF1B, PRKDC, ELF5, THBS2, PFKP, LTBP1, KLF2, PRKAA1, RRAGA, COL5A1, ORC6, TAB1, CDC37, MAP3K8, YWHAE, CDKN2C, TIMP1, DAGLB, PRKCA, RASA3, AP2A1, PDHB, P2RX6, PIAS2, JUN, FGF22, TCF7, CCNG2, GNAS, GNA11, TNC, GUCY1A2, PPARGC1A, ATP6V0E1, DGKG, STK11, ARNT, TRAF5, ATP2B4, TNFRSF1A, IFNGR1, GNG4, MAP2K6, MYLK2, PRKCE, PFKFB4, CCNE1, THBS3, PKMYT1, PIAS1, CLTCL1, IFNAR2, ADORA2A, PLCG1, DNM1, BMPR2, HKDC1, TACR1, TBP, DUSP3, AKR1C3, CD47, IKBKG, CYP7B1, AURKA, PITX2, ITGA2B, CLTA, PRKACA, CUL1, MLST8, TAF6L, ILK, STMN1, PPIF, ITGA5, GAS1, DVL3, WNT5A, RAD21, PPP5C, FOXO1, PIK3C3, RAPGEF4, CXCL2, CD44, MAPK8IP2, NAPA, MAPK8IP3, MAP3K7, ORAI2, CTBP1, ELK1, MED4, ITGA4, G6PC3, SRD5A1, RAB11B, RASGRP3, SMAD2, CAMK2G, THEM4, FZR1, AKR1C1, TAOK2, GABARAPL1, CDIPT, CCNE2, ERCC2, HSD17B6, MED16, TLN1, AKT1S1, CDKN1C, PIP5K1C, TAF7L, TAF11, LPAR4, UNC13B, LLGL1, CLCF1, GNB3, RUVBL1, GADD45B, GTF2H1, NFATC2, COL6A1, COMT, BAX, CYCS, PFKL, CREB3L1, LIFR, STK36, CACNA2D1, MAPK12, AP2M1, WNT6, PLK1, DGKD, SNAP25, CCNA2, ANAPC13, FBP2, RBX1, PAK4, INPPL1, RAP1B, LY96, MGLL, MYLK3, SLC8A1, BIRC5, EGLN2, PI4K2B, AP2A2, APOC3, PIP4K2A, MYLK4, IL1R1, PI4KA, LAMC1, DKK1, PFKFB1, PPM1D, ABL1, FPR1, BIRC2, COL6A2, CACNA1E, SPHK2, BUB3, RAC1, CSF1R, FYN, SMAD4, KRIT1, SUFU, MTCP1, GTF2IRD1, ATP6V1E1, GABRE, NODAL, HDAC2, RCAN2, DCN, SKP1, RORA, TBXA2R, LEF1, CSNK1D, FBXO43, CCNB3, RHEB, EREG, CDKN1B, SOD2
Column: 41598_2017_19010_MOESM14_ESM.xlsx-LN2_vs_LN3-Unnamed_121
Caption: of each CoGE related to each 8 + 2 hallmarks. See also Supplementary Tables **7A**  Supplementary table 7A

Genes (230): PRKCE, GNA12, MAPK8IP3, CCL5, HMOX1, TLN1, ABL1, PFKFB1, CSNK1D, RAP1B, RHOA, ANAPC13, PPP1R3C, CCNE1, CSF1R, AKT2, SCP2, AKT1S1, NFATC2, APOC3, ANAPC5, GDF5, INSR, HSP90B1, MAP3K8, TBL1XR1, ACTG1, GADD45B, DGKG, TNFRSF1A, GNAI2, MLST8, CDC20, NGF, CXCL2, SMAD4, TGFB2, MAPK8, EFNA1, TAOK2, HDAC2, INPPL1, PLK1, NOD2, IL6, TNFRSF1B, CDKN2D, CDKN2C, CPT1C, PDHB, TCF7, PPP5C, PRKAR2B, PFKFB4, CREB3L1, THRA, MAP2K6, FOXO6, WNT11, FPR1, CACNA2D3, TSC1, TEAD2, RASSF1, PRKAA1, PPP3CC, BIRC5, SGK3, RUVBL1, STK11, TRAF1, ARNT, BUB3, IL1R1, PIP5K1C, CYP27A1, TFDP1, WNT5A, PRKCA, CUL1, ELF5, CDK4, HKDC1, RHEB, CACNA2D1, RBX1, LLGL1, GNAS, CSF1, PRKDC, PRKD3, ORC6, TIMP1, PKMYT1, ELK1, CDC7, BIRC2, MED4, TFDP2, IFNGR1, ANGPT1, CDKN1C, ULK1, MAP3K7, MAD2L1, FKBP5, FZR1, ADORA2A, VEGFB, ANAPC11, CAT, EREG, MMP2, STMN1, RAF1, GLI2, RRAGB, PPP2CA, ATP1B3, FGF2, PIK3C3, EGLN2, DGKD, FOXO1, CACNA1C, WNT6, DVL3, PAK2, RCAN2, GNG4, ILK, TNFSF13B, ZBTB17, TAB1, SOD2, IKBKG, BUB1B, ITGB1, FLNC, LPAR4, GNB3, YWHAE, PRKACA, EXOC7, VCAM1, CCNB3, NFKBIB, CDC16, CDKN1B, AXIN2, RALA, GRK1, TGFB1, PFKL, RRAGA, CTBP1, PI4K2B, CAMK2G, IRS1, PPARGC1A, ID2, JUN, MAPK11, WNT5B, DKK1, PLCG1, RAPGEF4, RIN1, PDE3A, PREX1, PRKAB1, E2F1, GABARAP, ARAF, CCL28, PIP4K2A, NR1H3, YWHAQ, ACACB, PIK3CD, SPHK2, PFN1, RAD21, PAK4, PI4KA, MRAS, BMPR2, PHKG2, FYN, RASGRP3, CDKN2B, MED24, KRIT1, MED16, SMAD2, FBP2, GNG11, LPAR1, ITGA2B, PLA2G4C, CDIPT, ATF2, CCNG2, RAC1, G6PC3, MAPK12, CCNE2, TRAF5, HDAC1, GABARAPL1, AFP, CCR10, CCR2, DUSP3, FZD2, PFKP, LEF1, KLF2, HDAC3, LY96, CACNA1E, CCNA2, MAPK8IP2, CXCL1, SKP1, ENO2, FGF22, CDC45, TEC, RASA3
Column: 41598_2017_19010_MOESM14_ESM.xlsx-LN2_vs_LN3-Unnamed_123
Caption: of each CoGE related to each 8 + 2 hallmarks. See also Supplementary Tables **7A**  Supplementary table 7A

Genes (331): PAK2, SAE1, LY96, PPP2CA, GTSE1, RASSF1, CDC16, HDAC2, ZBTB17, PFKL, CDKN1C, HDAC1, ABCC2, BUB3, DDB2, CDC45, RCAN2, PREX1, U2AF2, TCF7, TRAF1, RAP1B, ABCB8, CCNE2, CYP2E1, POLD3, WNT11, CDKN2D, ABL1, ELF5, SLC11A1, DGKD, HSP90B1, SYF2, PIAS1, TK1, AKT2, GABARAP, CCNB3, RBM22, ANAPC5, PIAS2, UBE2A, POLD1, PRKCA, TRIM37, HNRNPA3, PPIL2, EGLN2, FOXO6, SNRPC, NOD2, WNT5B, FYN, RHOBTB1, GSTA4, CARD9, SNRPB, CAT, SGK3, ABCA1, PLA2G4C, UBE2R2, TREX1, DHX16, PRKACA, INSR, POLR2F, BIRC5, RAD23B, RNF7, ADH5, IL6, FTL, MED16, MAPK12, GNG11, ATP1B3, SMAD2, TOP3A, MAP3K8, GNAI2, SKP1, ZMAT2, HDAC3, NFKBIB, PIP4K2A, ATG3, MGST3, MED24, GPX8, TNFSF13B, ITGB1, PLK1, BID, STUB1, EIF4A3, TFDP1, UCKL1, FZR1, ENO2, CDKN2B, CLDN23, RBM17, VCAM1, PKMYT1, IL1R1, ITPA, PAK4, GLI2, SNRPF, RNASEH2A, JUN, POLA2, GPX4, ATF2, GGT7, FBXO4, GGT1, TXNL4A, TEC, PRIM1, IRS1, BAX, DAZAP1, CDC7, G6PC3, GTF2H3, GUSB, TOP3B, TGFB2, IKBKG, CXCL1, PFKP, POLR2L, UBR5, CXCL2, CDK4, NCAM1, PRKAR2B, CETN2, FZD2, RNASEH2C, TEAD2, ERCC1, PUF60, UBE2J2, DNA2, PDHB, WNT5A, PIK3CD, YWHAQ, PRKDC, WDR82, PFKFB4, FMO5, ITGA4, TRAF5, UBE2E3, UBE2L3, TNFRSF1B, GTF2H1, PLCG1, TAB1, SNRPE, OGG1, NECTIN3, CYCS, GNG4, ARAF, PIP5K1C, NAA38, STEAP3, PPP3CC, GRK1, SMG6, CDKN2C, SNRPD3, INPPL1, UBE2D4, POLR2E, SLC8A1, GABARAPL1, E2F1, RHEB, SLC9A3, HPRT1, ABCB6, CD81, SH2B1, EXO1, GSTM2, ARNT, NGF, UBE2D2, EME1, PARP3, ABCA13, HERC4, NFATC2, ANAPC11, GSTM3, EPHX1, UPF3B, CCR10, AKR1C1, CCL28, PFKFB1, FOXO1, PRPF19, BIRC2, CUL1, CCR2, ANAPC13, CAMK2G, MAP3K7, SMAD4, HLA-A, BUB1B, FMO3, YWHAE, POLD2, UBE2N, RAD21, UBA2, CBR3, LSM4, LLGL1, MAD2L1, UBE2QL1, GADD45B, ULK1, MBD4, SDC3, NLGN2, RPA1, SNRNP70, HKDC1, STK11, RAD54L, THRA, SMS, GSTM4, PPM1D, NXT1, ACTG1, LEF1, MAPK8, AXIN2, CDIPT, TNFRSF1A, SNRPA1, CADM3, CSNK1D, SRSF10, MAPK11, ERCC2, TRIP6, CCL5, UBE2C, WNT6, MAGED1, UBE2Q1, CNTNAP1, CPSF4, ID2, VCAN, LSM5, JAM2, SNRPD1, DGKG, GNB3, CCNE1, IFNGR1, SF3A2, CREB3L1, CCNG2, HMOX1, RAF1, PI4K2B, BRCA2, MID1, MAP2K6, CD58, MGRN1, TFDP2, MUTYH, RBX1, POLE4, HERC2, PRKAA1, CSF1, ANGPT1, SRM, KLF2, CSTF2T, CDC20, XRCC6, NHEJ1, SRSF9, HLA-E, CUL4A, ABCA5, PIK3C3, CNTN2, NEIL3, MED4, AFP, HBS1L, ORC6, GDF5, BMPR2, DVL3, SNRPB2, PRKCE, PRKAB1, RPA2, IDH2, RAC1, TIMP1, CCNA2, RHOA, RFC3, XPA, FIP1L1, RPA3, PI4KA, CDKN1B, SOD2, RASGRP3, TGFB1
Column: 41598_2017_19010_MOESM14_ESM.xlsx-LN2_vs_LN3-Unnamed_125
Caption: of each CoGE related to each 8 + 2 hallmarks. See also Supplementary Tables **7A**  Supplementary table 7A

Genes (233): DVL3, DCK, RENBP, TLN1, CUL4A, PRKAA1, ITGA2B, CCNE2, TYMS, CDKN1B, CAMK2G, WNT5A, FZD2, GALE, LPAR1, BIRC5, GABARAPL1, TFDP2, STK11, RAC1, RPA3, FBP2, GLI2, RPA1, TSC1, WNT5B, RRAGA, MPI, ITGB1, GDF5, CCNA2, PRKDC, GALK1, MAPK11, AK2, ALDOC, FBXO43, GNAI2, AURKA, DHODH, DERA, PRIM1, CA12, IKBKG, BMPR2, CPT1C, PAPSS2, RAD21, PAK2, CPEB1, PFKP, BUB3, POLR2L, HEXA, BUB1B, GNG11, NGF, WNT11, PLCG1, XPA, RFC3, LEF1, PFKL, TGFB1, PDE4C, CSNK1D, KLF2, YWHAQ, RIN1, RBKS, AXIN2, GABARAP, ANAPC11, SKP1, HDAC2, JUN, CDC45, NT5M, ANAPC5, POLR2E, AKT2, SGK3, GTF2H1, RHOA, RRAGB, ID2, APRT, CDKN2C, TALDO1, DDB2, POLR2G, UPRT, GUCY1A2, MAPK8, CDKN1C, CDKN2D, ULK1, RASSF1, ANAPC13, CDC7, NR1H3, RAD23B, MAP2K6, HDAC1, ORC6, AK1, CYP27A1, FOXO1, NHEJ1, POLR2F, RAP1B, INSR, DTYMK, CCNB3, PFN1, AK5, LPAR4, ADSL, GNG4, CCNG2, PKMYT1, GMPR, MAD2L1, ERCC1, PIK3CD, NT5C, RPA2, PDE8A, CYB5R3, GNAS, VEGFB, RNASEH2C, UCKL1, MRAS, RASA3, IL6, PLK1, CA8, CDKN2B, CAT, E2F1, NME3, POLD3, CMPK1, PDE7B, RHEB, RNASEH2A, CSF1R, HKDC1, CDK4, NAGK, SMAD2, PDE6A, G6PC3, PDE4A, TGFB2, PPP2CA, CDC20, PPP3CC, XRCC6, CCNE1, POLR2J, APOC3, POLA2, HPRT1, POLE4, FZR1, MAPK12, POLD2, RBX1, PDE3A, EREG, ADORA2A, ITPA, ACTG1, UGP2, GTF2H3, CDC16, RALA, GADD45B, NFATC2, FBXO5, TCF7, DUT, RAPGEF4, SOD2, LLGL1, ELK1, FGF2, PDE6G, PFAS, SCP2, ILK, ANGPT1, AKT1S1, CSF1, BIRC2, ABL1, RASGRP3, ERCC2, NTPCR, PAK4, WNT6, YWHAE, TK1, NUDT16, DNA2, PRKD3, ARAF, AFP, PDE5A, SMAD4, CETN2, FPR1, KRIT1, TXNRD2, ZBTB17, PRKACA, SPHK2, GNB3, TEAD2, POLD1, FGF22, PRKAB1, FOXO6, RAF1, PLA2G4C, MLST8, EFNA1, TFDP1, CUL1, PRKCA, IRS1
Column: 41598_2017_19010_MOESM14_ESM.xlsx-LN2_vs_LN3-Unnamed_127
Caption: of each CoGE related to each 8 + 2 hallmarks. See also Supplementary Tables **7A**  Supplementary table 7A

Genes (233): MYL9, UROS, TCF7, MAPK11, GRK1, TRPM2, RAPGEF4, CDKN1B, SLC8A1, TNC, DVL3, HLA-A, CAMK2G, CREM, HKDC1, GAS1, CLTA, TIMP1, CD58, NGF, NOD2, NLGN2, ACTG1, PFKFB1, SLC11A1, GNAI2, MAPK8, SPHK2, FGF22, MT1E, NFKBIB, DYNC2H1, COL6A2, LEF1, CD47, TRAF5, NFATC2, ATP6V1E1, RASGRP3, DTX3, ALAS1, DKK1, SLC40A1, MAP2K6, WNT5B, CACNA2D1, UROD, PRKG1, CLTCL1, FZD2, MT1M, IKBKG, ATF2, CNTN2, COL6A1, JUN, CCL5, LAMA2, LIFR, PPP2CA, AGT, RAB23, IFNAR2, FYN, DCTN2, TBL1XR1, SLC9A3, IFNGR1, PRKAB1, PTCH1, CACNA2D3, WNT11, ATP2B4, PIAS1, CCL28, COL5A1, ITGA5, KCNMA1, COX5A, SMAD4, NECTIN3, SNAP25, FTH1, NLN, COX6C, PRKCA, PFKL, APH1B, PIK3CD, RAP1B, TNFRSF1B, LAMC1, ELK1, AP2M1, MYLK2, EEF2, BIRC2, PRKCE, IL6, CUL1, CSNK1D, NAPEPLD, CAMKK1, CSF1R, MYL6, ANGPT1, SKP1, GNAS, AXIN2, JAM2, GNA11, CCR2, CXCL2, MYLK3, NCAM1, EARS2, RBPJ, GUSB, ARAF, PAK2, ARNT, AP2S1, PLA2G4C, PPP3CC, PRKAA1, ENO2, PAK4, THBS3, CLCF1, RAMP1, CNTNAP1, PLCG1, ABL1, CTBP1, CALD1, CLDN23, ATP6V1C1, MGLL, UQCR11, WNT5A, PDHB, GNA12, VCAM1, STK36, RBX1, HLA-E, ATP6V0E2, TPM4, RALA, CCR10, ADORA2A, RIN1, CREB3L1, ITGA4, RAB11B, CSF1, CXCL1, RHOA, VCAN, THOP1, TRAF1, HDAC2, GNG4, AKT2, UQCRQ, MRAS, KCNJ1, SDC3, COX5B, PIM1, CACNA1C, INSR, ITGB1, IRS1, COL5A2, GNG11, LFNG, DAGLB, AVPR2, AP2A1, GNB3, NUMBL, TPM2, MAP3K7, ALAD, VEGFB, MYL6B, MAPK12, GLI2, MYLK4, AP2A2, GABRA2, WNT6, GABRE, NAPA, RASSF1, CTSA, PIAS2, HDAC1, ELF5, UQCR10, RYR1, UNC13B, HCCS, PRKACA, RUVBL1, RAC1, TAB1, EGLN2, ITGA2B, FTMT, RASA3, PFKFB4, CD44, PREX1, HMOX1, ATP1B3, CPOX, FTL, CADM3, THBS2, ATP6V0E1, TNFRSF1A, GUCY1A2, RAF1, EFNA1, DNM1, MAP3K8, SUFU, MAML1, FGF2, SCN1B, DYNLL1
Column: 41598_2017_19010_MOESM14_ESM.xlsx-LN2_vs_LN3-Unnamed_129
Caption: of each CoGE related to each 8 + 2 hallmarks. See also Supplementary Tables **7A**  Supplementary table 7A

Genes (644): LLGL1, LPAR1, POLR2G, STUB1, PIGQ, CNTNAP1, NUP133, WFS1, DCPS, PTGFR, MRPS11, RAC1, ARPC3, F8, FAU, DPM1, DAB2, MAP3K8, CHMP3, DARS2, MARCHF6, ENO2, RABEP1, TNFRSF1A, TGFB1, PDIA6, PSMB7, BTG1, MRPL14, PLK1, PTPRJ, PIAS1, SPHK2, PIM1, WASF3, TRIM37, ALG2, MYL9, LTBP1, TLN1, CANX, EGLN2, MGAT1, B4GALT1, STIM1, SMAD6, C1GALT1, LMO7, PDIA3, RPS5, TFDP1, ASAP3, MAGED1, RAMP1, GNAS, SLC11A1, CD59, CFD, PDHB, ST3GAL4, FYN, RAPGEF4, MRAS, PHKG2, SMPD1, TXNL4A, STX18, SEC61B, SGSH, SKIC8, ATP6AP1, RPL15, PPIF, TRPC1, ELK1, RUFY1, CFL1, CARS2, NFATC2, RPL32, GUSB, SNRPB, GNPTG, GXYLT1, JAM2, SNF8, HKDC1, PRKCA, PSTK, CCL28, CCNA2, HERC2, FPR1, ITGB1, CCR10, ABL1, UNC13B, CD47, MYLK3, FLNC, SNAP29, HEXA, TEC, PDE6G, LEF1, RUVBL1, CDKN2B, JUN, ARFGAP1, UBR5, PSMB4, ALG14, GXYLT2, TNFRSF8, CCL5, IL1R1, AP2S1, HLA-E, IFNGR1, EIF3C, ALG12, PRSS3, MRPL32, LAPTM4B, COL15A1, BTG3, GNA12, HMOX1, EPHA4, ATF2, CALR, CLDN23, POGLUT1, IRS1, SNAP25, MRPL17, RPS27L, THBS3, TACR1, NUP62, SARS2, EFNA1, TUBB3, RHOBTB1, IQSEC1, QRSL1, CTSS, DNAJB11, TRAF1, PDIA4, ANAPC5, SERPING1, GCNT1, KL, ANGPT1, CDK4, SEMA5B, SSR2, FGF2, OR2S2, SLIT3, ILK, MGAT5B, EIF2AK1, UBE2Q1, DPP4, RAE1, EPHB1, WNT5A, TWIST1, HDAC2, UBE2L3, THY1, LUM, ST6GALNAC3, MAPK11, FBXO4, PPP1R15A, HERC4, CUL1, UBE2C, POLR2L, TBKBP1, VCL, PDCD6IP, ITGA4, MGRN1, MC1R, WNT5B, CHRM4, S1PR3, MARCKSL1, RANGAP1, SMAD9, EIF1AX, RCAN2, PDE5A, CAMK2G, TNFSF13B, RBM17, GLO1, COL7A1, CA12, LFNG, SRP9, NAGPA, HDAC3, ABAT, APOC3, GNS, RPS20, RPLP1, RHEB, PFKL, NLGN2, ITGAE, PITX2, RET, TUBB4B, ST3GAL2, ANAPC13, C1R, TUBA1A, IGF2R, GLB1, IFNAR2, PPP3CC, SRP14, SNAI1, BIRC2, VPS37C, YWHAE, CD63, NGF, AP1S2, CALD1, GRK1, TGFB2, PSMD4, LMAN2, SUMF1, TRAM1, SF3A2, MMP2, OTUD5, RNF7, TRAF5, UBE2A, MAP3K7, PDE6A, WNT11, MDH1, NR1H3, FH, UGGT1, CADM3, CKAP4, CREB3L1, PFN1, ACAT1, EIF4A3, SEC11C, CD58, MYL6B, NFKBIB, PUF60, NOD2, DCN, TUBB2A, CD44, UBE2QL1, NAGA, PPIL2, LAPTM4A, ARPC1A, ATP2B4, PLA2G15, RPL10, POP4, CPEB1, ALG5, CPT1C, SMAD4, UBA2, SNRPC, PIGX, UBE2N, FOXO1, RARS2, RPP30, EPHA5, DOCK1, CHST10, COL6A2, IL6, TNC, AP2A2, PSMA7, SDC3, TBXAS1, PDE3A, CLN5, RAD23B, AP2A1, U2AF2, RPS16, TPP1, SYF2, FGF22, SPCS2, DIS3L, EHD2, TUBB2B, ATP6V1C1, RPL5, AP4M1, VAMP3, TNFRSF1B, PIGK, PAK4, RDX, PIGT, INSR, SNRPD1, GTF2IRD1, SSR4, LY96, TRIP6, VCAM1, DDB2, NXT1, CLTA, RPS10, DOLK, UBE2J2, RPS23, PFKFB4, PRPF19, IKBKG, SRGAP2, PRKCSH, CNOT8, MAD2L1, PSMC3, ELF5, HDAC1, GABARAPL1, NAGLU, CARD9, AGA, USE1, TBXA2R, HOXD10, SEC62, CTSA, PLD3, ORAI2, DCTN2, C1S, PIP4K2A, GNB3, GANAB, CYBA, TENT4A, CDKN1B, POFUT2, VAPA, ARNT, CNTN2, P4HB, PAN3, UBA52, MEF2B, SHANK3, PRKG1, SLC8A1, PPP2CA, ABLIM3, XPO1, PKMYT1, RPS14, GADD45B, CTSO, MRPL3, ZMAT2, RPL11, BMPR2, PIAS2, CTSZ, PTCH1, LSM4, MYLK2, EIF3G, MRPL12, PREX1, SAE1, MED4, HGS, ATP6V0E2, CACNA1C, GDF5, DVL3, RPN1, PSMD13, CSF1R, GRIN2D, M6PR, PRKCE, ITGA5, PSMA5, NUDT16L1, CYP27A1, RAB11B, SEMA3G, TPH1, ATP6V1E1, PARS2, SEMA4D, PIP5K1C, NODAL, B3GNT4, GUCY1A2, NECTIN3, DHX16, GABRE, RHOA, VDAC1, OR2AG2, MAN1B1, ADORA2A, DYNLL1, THRA, HLA-A, RPL4, PIK3CD, CCNB3, COL18A1, RPL8, SLC25A5, SNRPD3, SRSF10, ACTG1, PAFAH1B1, POMT1, PLCG1, CFI, NAPA, LIFR, GJA1, GRHPR, PFKP, TXNDC5, SPIRE2, RAB11FIP3, COMT, GPR156, NUP107, COL5A1, FOLR1, GNG11, PSAP, PRCP, RPS15, ENPP2, RAF1, SEC11A, MID1, CXCL2, FUCA1, RPL36, MAP2K6, THBS2, ARHGEF7, SCN1A, SRSF9, MRPL16, NSFL1C, PIGS, CUL4A, RPP40, SKP1, UPF3B, GNA11, RPS9, MYLK4, LSM5, TACC3, TCF7, NUP85, GATB, MYL6, PSMA4, VCAN, EXOSC9, SNRPF, NPY1R, FARSB, AP1M1, RYR1, SNRPE, CD68, DKK1, MRPL28, SCP2, AAAS, B4GALNT1, GABRA2, DYNC2H1, UBE2D2, MAPK12, KCNE3, DNM1, NUDT16, C1GALT1C1, GALNS, PAK2, TNFRSF11B, GRM3, CLTCL1, SSTR2, ANAPC11, SH3GL3, SMAD2, SLC9A3, ATP1B3, COL9A2, GPAA1, RPL22, ROBO3, STT3B, VEGFB, SNRPB2, LAMP1, MRPL15, CCR2, RBX1, PROS1, GCNT2, INPPL1, ARSA, HSP90B1, AP2M1, SCARB2, TUBA1C, EARS2, PATL1, UBE2R2, TUBA1B, RAP1B, AKT2, EPN1, SLC38A5, CA8, DDOST, NCAM1, POLR2F, LAMA2, SUMO3, CDC16, POP7, PLA2G4C, WNT6, UBE2E3, COL5A2, FZR1, POLR2E, PFKFB1, THOC5, TMSB4X, ACACB, MAPK8, CTBP1, TIMP1, CACNA1E, AXIN2, AVPR2, NAA38, SEMA6C, CDC20, PSMD14, CSNK1D, MBTPS1, C3AR1, HNRNPA3, ATP6V0E1, FPR2, HSPA5, CLCF1, ALG9, MGAT4B, MRPL27, GLA, TRPM8, SNRNP70, POFUT1, LPAR4, LAMP2, RPLP2, CSF1, PSMD3, BAG2, FZD2, CHMP2A, COL6A1, ARAF, BAX, ST6GALNAC6, GABARAP, PSMB1, RNF185, RPP25, KCNMA1, TUBB, PLXNC1, CXCL1, SNRPA1, MED16, GEMIN7, OS9, TAB1, RAB31, LAMC1, RBM22, MED24, GNG4, UBE2D4, SH2B1, CHPT1, TWIST2, PLPP1, MRPS16, COL12A1, P2RX6, SPCS3, GNAI2, ITGA2B, TBL1XR1, ID2, SH3GL1, ACVR1, RPN2, POLR2J, PRKACA, ST3GAL1
Column: 41598_2017_19010_MOESM14_ESM.xlsx-LN2_vs_LN3-Unnamed_131
Caption: of each CoGE related to each 8 + 2 hallmarks. See also Supplementary Tables **7A**  Supplementary table 7A

Paper: PMC5792437 (part 59 of 66)
